Paper: PMC7044328
Gene lists read by software from the paper's tables and supplementary files (Rummagene). Names were converted to human gene symbols, whatever the organism studied; row order is not kept.

Column: 41598_2020_Article_60384.nxml--Genes_lethal_in_tumor_not_in_bulk_model
Caption: functional support from literature (i.e., inhibition or induction known to affect cancer proliferation, Table **2**)  List of cancer-selective metabolic target genes identified by spatial metabolic analysis with literature support for their functional role in prostate or other types of cancer, as well as known inhibitors of these genesSLC7A11SOD3ACSL1SCD1SLC25A1SLCO2A1SLC14A1
Genes (16): PPOX FASN UGT1A8 SLC35D1 SLC25A1 SLC3A2 SLC6A14 UROD AACS UROS ABCC1 SLC6A12 UGDH HMBS SLC7A11 CPOX

Column: 41598_2020_Article_60384.nxml--Alternative_gene_not_in_tumor_model
Genes (5): CBS FH SLC16A10 ACAT2 BHMT

Column: 41598_2020_Article_60384.nxml--Identified_target_genes
Genes (7): SOD3 SLC25A1 SLC14A1 SLC7A11 SLCO2A1 ACSL1 SCD
